Paper: PMC6085506
Gene lists read by software from the paper's tables and supplementary files (Rummagene). Names were converted to human gene symbols, whatever the organism studied; row order is not kept.

Column: main.nxml--Gene_name
Caption: 171,408 potential chromosome conformations across 467 loci that were functionally related to ALS [15] (**Table 9**)  Loci that are functionally related to ALS used for the second arrayZMYND8ZNF407ZNF423ZNF485ZNF519ZNF710ZNF804B
Genes (90): ABTB3 ACOXL ADAMTS20 ADARB2 ADCY1 ADH7 AFTPH AGAP1 AGBL4 ALDH1A2 ALK ALS2 ATP2C2 ATXN2 BANK1 BARD1 BTBD16 C9orf72 CACNA2D3 CALN1 CDC42BPA CDH13 CHSY3 CNTN6 CNTNAP2 CSMD1 DAB1 DIO2 DNM1L DOCK1 DPP6 DSCAM ERBB4 ERC1 FARP1 FBXO8 FMN2 FTO FUS GLI2 GRIP1 GRK3 IL18RAP IQGAP2 ITPR2 KALRN KCNS3 KIFAP3 LARGE1 LOXHD1 LRPPRC MACROD2 MAGI2 MOB3B NEFH NHSL1 NKAIN2 NSMAF OPCML PCDH15 PCSK6 PDE4B PLXDC2 PON2 PTPRN2 PTPRT RBFOX1 RGS6 ROBO2 SHROOM3 SLC25A26 SLC71A2 SNX29 SOD1 SPATA22 SUSD1 TAFA5 TARDBP THSD7A TIAM1 TLR1 TLR10 TMEM132D TMEM163 TMTC2 UNC13A UNC13C UPF2 VEGFA ZFP64

Column: main.nxml--Gene_name_1
Genes (83): ACP5 ACTR2 ADA ADAM17 ADCY3 ADCY4 ADCY9 AKT2 AP2A1 AP2B1 AP2S1 B2M C1QBP C3 CD19 CD226 CD28 CD300E CD300LB CD79A CD8A CD8B CDH1 CIITA CPD DNM2 ERBB2 GINS1 GINS2 GRB2 GUCY2D HCST ICAM1 ICOS IKBKG IL1R1 IL1R2 IL1RN IL21R IRS1 ITGA4 ITGAL ITGAM ITGAV JAK3 KIR3DL1 LAT LGALS3 LILRB1 LILRB2 LILRB4 MADCAM1 MAL MALT1 MATK MRC2 NCOR2 NECTIN2 PDCD1 PDPK1 PLCG1 PLCG2 PLD2 PLD3 PRKCB PRKCSH PTGIR PVR RAPGEF4 RASGRP1 RASGRP3 RFXANK SH3KBP1 SIGLEC14 SIGLEC15 SIGLEC16 SIRPB1 SOS1 TNFRSF13B TRIB3 TYROBP VAV1 ZAP70

Column: main.nxml--Gene_name_2
Genes (96): ADCY1 ADCY2 ADCY5 ADCY8 AGER ANGPTL2 AP2M1 BCR BTK C4A C4B CARD11 CBLB CCNO CCR2 CCR6 CD14 CD180 CD200 CD200R1 CD274 CD36 CD38 CD40 CD74 CD80 CD86 CD96 CFB CLEC5A CLTA CSF2RA CSF2RB CXADR DAPP1 DNM1 DONSON EGFR EPHB4 FGFR1 FGFR4 FYN GHR ICOSLG IFNAR1 IFNAR2 IFNGR1 IFNGR2 IGLL1 IKBKB IL1RAP IL2RB IL5RA IL6ST IL7R IRAK2 ITGB2 ITGB5 KIT KLB LAT2 LY86 LYN MAP3K7 MICB MRTFA MYD88 NCK1 NCR2 NFKB1 PAG1 PDCD1LG2 PDGFRA PDGFRB PIK3R1 PLD1 PLPP5 PRLR SEC14L3 SH3GL2 SYK TAB2 TAB3 TAP1 TICAM2 TLR1 TLR10 TLR2 TLR4 TNFRSF13C TREM1 TREM2 TRPC1 ULBP1 ULBP3 VPREB1

Column: main.nxml--GeneLocus
Genes (110): ABTB3 ACOXL ADAMTS20 ALDH1A2 ANKRD29 ATXN7L1 BANK1 C2CD2 C6orf132 C6orf58 CAMK1D CAPN9 CCDC3 CD1A CDH12 CDK14 CELSR1 CHAMP1 CHSY3 CNTN4 CNTNAP2 CTNNA3 CTNND2 DAO DBF4B DGKB DIO2 DPP10 ERBB4 ERC1 FARP1 FBXO8 FER1L6 FHIT FRMD3 GALNT17 GALNTL6 GFPT1 GFRA1 GLIS3 GMDS GPC6 GRIK2 GRIP1 GRM3 GRM7 HDAC4 HPGD HUS1 HYCC1 IL1A INSR IQGAP2 KCNMA1 KCNN2 KCNS3 KIAA0513 KIFAP3 LINGO2 LYPD3 MACROD2 MAGI2 MDGA2 MGLL NAV2 NCKAP5 NEFH NEIL3 NELL1 NFIA NHSL1 NOX4 NXPH1 OPCML OSBP2 PACRG PARVB PASD1 PDE4B PLCB1 PLEKHM3 PON2 PPP2R5E PRKCA PTPRD RAP1GAP2 RERGL RNF6 RORA SCNN1B SETBP1 SLC9A8 SOD1 SORCS2 SPAG16 SPTLC3 STX7 SYN3 TANGO6 TARDBP THSD7A TMTC1 TP63 UBQLN2 VSNL1 WWOX XRCC1 ZBTB20 ZFPM2 ZNF804B

Column: main.nxml--Gene
Genes (7): CD36 DNM3 FYN GRB2 IKBKB PTPRC TAB2

Column: main.nxml--Unnamed_1
Genes (87): AGBL1 AGPAT5 AK8 AKAP6 AKAP7 AMD1 ANG ANKDD1A ANKRD29 ANKS1B ANO1 ANXA5 AP2A2 APBB2 APP ARHGEF3 ARMS2 ARNT2 ARSG ASIC2 ATP2A3 ATXN1 ATXN7L1 AVEN B4GALT6 BCL6 BEND7 BMPR2 BTLA C2CD2 C6orf132 C6orf58 C7orf57 CABIN1 CADM2 CAMK1D CAPN9 CAPZA1 CAST CCDC3 CCDC81 CD1A CD1B CD1E CDH12 CDH23 CDH4 CDH8 CDK14 CDRT4 CELF2 CELF4 CELSR1 CEP44 CGNL1 CHAF1A CHAMP1 CHGB CHRM5 CHST1 CNTN3 CNTN4 COL14A1 COL1A1 COL27A1 COL28A1 COLGALT2 CREB3L2 CREB5 CRHBP CSRP1 CST5 CTNNA3 CTNND2 CTSC CX3CR1 CXCL12 DAO DBF4B DCC DCLK1 DCTN1 DGKB DIAPH3 DISC1 ERICH5 PGCKA1

Column: main.nxml--Unnamed_2
Genes (85): DNAH2 DNAH9 DOCK8 DOCK9 DPF3 DPP10 DSC3 E2F7 ELK3 ELP3 EN1 ENTREP2 EPB41L3 ERG ERGIC1 ERICH6B ERMARD ESRRG EVC2 EXO1 EXOC2 EYA1 FAM13B FAM149A FBXO32 FER FER1L6 FGF1 FGF12 FGGY FHDC1 FHIT FHOD3 FIG4 FMN1 FNDC3B FRMD3 GABBR2 GALNT2 GALNTL6 GAS6 GCH1 GFPT1 GFRA1 GLIS3 GLT8D2 GMDS GNG7 GNPDA1 GPC6 GPR176 GRB14 GRIK2 GRIK4 GRIN2B GRM3 GRM7 GRM8 GRN HABP2 HDAC4 HFE HHAT HLA-DOA HMCN2 HNF1B HPGD HS3ST4 HSCB HUS1 HYCC1 IFI44L IFT74 IL1A IL20RA INSIG2 INSR IQCJ-SCHIP1 JARID2 KCNIP1 KCNMA1 KCNMB3 KCNN2 MIDEAS NALF1

Column: main.nxml--Unnamed_3
Genes (88): KCNN3 KCNQ1 KDM4B KDR KIAA0040 KIAA0513 KLHL29 KLHL38 KSR2 LAMA3 LHFPL6 LINGO2 LIPC LMO2 LOX LRIG1 LRP1B LSAMP LYPD3 MAPK1 MAST4 MDGA2 MED13L MGLL MICAL3 MICB MKLN1 MORN5 MRTFB MTMR7 MTUS2 MUC6 MYH11 MYO10 MYO18B MYO1D NAALADL2 NAV2 NAV3 NCKAP5 NEIL3 NELL1 NFIA NLRP7 NOTCH4 NOX4 NPR3 NPTXR NRXN1 NRXN3 NUDT12 NXPH1 OPTN ORC5 OSBP2 OTP PACRG PALLD PARVB PASD1 PAX7 PBX1 PCDH12 PDE7B PDZD2 PEPD PFKP PHC1 PIGL PLA2G12B PLCB1 PLEKHM3 PLGRKT PON1 PPP1R14C PPP2R5E PRDM16 PRKAG2 PRKCA PRKCQ PRKN PRPH PRR9 PSD3 PTPRD PXDNL RAB3C SHISAL1

Column: main.nxml--Unnamed_4
Genes (85): GALNT17 RAMP3 RAP1GAP2 RAPGEF4 RAPGEF5 RBFOX3 RDH14 RERGL RETSAT RGS17 RNF14 RNF17 RNF6 RNGTT RORA RPF2 RSPO4 SAMD5 SARM1 SCN8A SCNN1B SETBP1 SEZ6L SGMS1 SGSM1 SHISA3 SIGLEC12 SIRPG SLC24A2 SLC35A3 SLC35F3 SLC41A1 SLC9A8 SLIT3 SMIM13 SNRPD3 SNTG2 SORBS2 SORCS2 SOX5 SOX7 SPAG16 SPATA13 SPG11 SPTLC3 SRGAP3 SRRM4 STAC STK36 STX7 SUN3 SYN3 SYNJ2 SYT9 SYTL3 TACR2 TANGO6 TANK TCEA1 TCF7L1 TCL1B TIAM2 TMEM132C TMEM135 TMEM91 TMPRSS13 TMTC1 TNPO3 TP63 TRAK2 TUFT1 TULP4 TXNRD1 UBQLN2 VAPB VRK2 VSNL1 WDFY3 WNT9A WWOX XRCC1 YPEL1 ZBTB20 ZFP36L1 ZFPM2

Column: main.nxml--Unnamed_5
Genes (7): ZMYND8 ZNF407 ZNF423 ZNF485 ZNF519 ZNF710 ZNF804B
